Paper: PMC8005643
Gene lists read by software from the paper's tables and supplementary files (Rummagene). Names were converted to human gene symbols, whatever the organism studied; row order is not kept.

Column: fimmu-12-643040.nxml--Name
Caption: The fluorochrome-conjugated monoclonal antibodies (mAbs) used are listed in **Table 1**  Monoclonal antibodies used for flow cytometryCD1cCD3CD4CD5CD8aCD14CD16CD19CD33CD45CD56CD88CD123CD141CD163CD301/CLEC10ACD370/CLEC9AIFN-γIL-4IL-6IL-17AHLA-DRS100A8S100A9TNF-αIsotype controlMouse IgG1 kappaMouse IgG2a kappaRat IgG1 kappa
Genes (16): C5AR1, CD14, CD163, CD19, CD33, CD4, CD5, IL17A, IL3RA, IL4, IL6, NCAM1, PTPRC, S100A8, S100A9, THBD

Column: Table_3.xlsx-CD14_CD1c_DEGs_vs_cDC2-Supplementary_Table_3_List_of_differentially_expressed_genes_in_the_present_study_Genes_upregulated_in_CD14_CD1c_cells_ralative_to_cDC2s
Caption: cells within CD4+ T cells that were stimulated with CD14+CD1c+ cells, cDC1s, and cDC2s (**Supplementary Figures 3C,D**)  List of differentially expressed genes in the present study  Click here for additional data file
Genes (521): A2M, AAK1, ABCA1, ABCC3, ABL2, ABR, ACE, ACSL1, ACSM3, ACTN1, ADA2, ADAM17, ADAMTSL4, ADGRE2, ADGRE5, ALDH1A1, AMPD2, AMPD3, ANKRD11, ANXA11, AP2A1, AP3D1, APLP2, APOBEC3A, ARAP2, ARHGAP17, ARHGAP26, ARHGAP4, ARHGEF10L, ARHGEF11, ARID1A, ARRDC4, ASAH1, ASH1L, ASTL, ATF3, ATP11A, ATP13A3, ATP6V0A1, ATXN2L, BAZ2B, BCL3, BLVRA, BRD4, BRI3, BST1, BTBD19, BTBD2, BTG1, C1QA, C1orf54, C5AR1, CALR, CAPNS1, CCL17, CCL19, CCL2, CCL24, CCL3, CCL4, CD14, CD163, CD1B, CD274, CD276, CD300E, CD44, CD63, CD81, CD84, CDA, CDCP1, CEBPB, CGAS, CHCHD10, CHD4, CHST2, CIITA, CKAP4, CLEC12A, CLEC4D, CLEC4E, CLEC5A, CLEC6A, CLIP4, CMIP, CMKLR1, CORO1B, CORO2A, CORO7, CPD, CPEB4, CPM, CPSF1, CPT1A, CR1, CREBBP, CREG1, CSF1R, CSF2RB, CSF3R, CSTA, CTDSP1, CTSB, CTSD, CTSL, CTSS, CXCL2, CXCL3, CXCL9, CYBB, CYP1B1, DCAF7, DENND1A, DENND5A, DGKZ, DIP2B, DKK2, DMXL2, DNAH1, DNM2, DNMT1, DOK3, DOP1B, DRAM1, DRC9, DUSP6, EFHD2, EHD1, EIF4G1, EIF4G3, EIF5A, ELL2, EMILIN2, EML3, EML4, ENG, ENPP2, EPAS1, EPB41L3, EXT1, F13A1, FAM168A, FAM222B, FAM53B, FBP1, FCAR, FCGR2A, FCHSD2, FCN1, FKBP8, FLNA, FMNL1, FMNL3, FNDC3B, FOLR2, FOSB, FPR2, FTL, FYB1, FZR1, G0S2, GAA, GABARAPL1, GAK, GASK1B, GBP5, GCH1, GCLM, GGA1, GGA3, GGT5, GIMAP4, GIMAP7, GIMAP8, GLMP, GM2A, GNAI2, GNB2, GNS, GOLGB1, GPNMB, GPR84, GPSM3, GPX4, GRINA, GRK2, GRK3, H6PD, HBEGF, HCFC1, HCST, HEG1, HEMK1, HES1, HK3, HLA-B, HMOX1, HSD11B1, HUWE1, IER3, IFFO1, IGF2R, IKBKE, IL17RA, IL18BP, IL1RN, IL21R, IL4R, IL6, IL6R, IL6ST, ILRUN, IMPDH1, INHBA, INPPL1, IQCN, IQSEC1, IRAK2, IRAK3, ITGAL, ITGAM, ITGAX, ITGB2, ITPR1, ITPR2, ITPRIP, ITPRIPL2, JUN, JUNB, JUND, JUP, KCNJ2, KCNMA1, KCTD12, KDM6B, KLF13, KLF2, KMT2D, KSR1, LAIR1, LAMP1, LCP2, LDB1, LDLR, LENG8, LGALS3, LILRB1, LILRB2, LILRB3, LITAF, LPCAT1, LPIN2, LPP, LRP1, LRRK2, LTA, LY6E, LYN, LYST, MAF, MAFB, MAFG, MANBA, MAP3K11, MARCO, MARK3, MASTL, ME1, METRNL, MFN2, MGAT1, MGLL, MIDN, MITF, MKNK1, MLKL, MLLT6, MMP19, MMP9, MNDA, MOB3B, MPEG1, MRAS, MRC1, MREG, MT2A, MXD1, MYO9B, NABP1, NCF4, NCR3LG1, NFAM1, NFATC1, NFATC2IP, NFE2L1, NFIL3, NFKB2, NLRP1, NOTCH1, NPC1, NPC2, NPL, NPTN, NRG1, NRP1, NUCB1, NUFIP2, OLFM1, OLR1, OPTN, OSBPL6, OSM, OTOF, P2RX7, P2RY13, PABPC4, PACS1, PAG1, PARP12, PCSK7, PDPK1, PDPR, PDXK, PEAK3, PER1, PFKFB3, PGAP6, PGD, PI4K2A, PIEZO1, PILRA, PIM1, PIP5K1C, PITPNA, PKD2, PLA2G7, PLAAT4, PLBD2, PLD1, PLD3, PLEC, PLEKHG2, PLEKHO1, PLEKHO2, PLXDC2, PLXNB2, PLXND1, PML, PNPLA6, PNRC1, POLR2A, POLRMT, PPP1R12C, PPP1R18, PRDM1, PREX1, PRKACA, PRKCB, PRRC2A, PSAP, PTAFR, PTK2B, PTPN1, PTPN12, PTPRF, PTPRJ, QSOX1, RAB13, RAB20, RAB5B, RAB7B, RABL6, RAPGEF2, RASA1, RASGRP1, RBM47, RBMS1, RCC2, REL, RHBDF2, RHOB, RHOT2, RNF175, RNF213, RPL28, RRAGD, RSBN1L, RUFY4, RXRA, S100A12, S100A8, S100A9, S100P, S1PR2, SASH1, SCARB2, SEMA4D, SERPINA1, SERPING1, SH3BP2, SH3PXD2A, SH3PXD2B, SIDT2, SIPA1L2, SIRPA, SIRPB1, SKIC2, SLC11A1, SLC15A3, SLC1A3, SLC20A1, SLC28A3, SLC2A3, SLC2A6, SLC2A9, SLC30A1, SLC38A6, SLC40A1, SLC43A2, SLC44A1, SLC7A7, SLCO2B1, SMAP2, SMARCA4, SNX27, SOCS2, SOCS3, SORL1, SOWAHC, SPATA13, SPEN, SPN, SPP1, SPRED1, SRRM2, ST3GAL1, ST3GAL5, STAB1, STAC, STAT5A, STEAP4, STK40, STRIP2, SULF2, TAGAP, TAPBP, TBC1D2B, TCF7L2, TCOF1, TDRD6, TENT4B, TFEC, TFRC, TGOLN2, THBS1, TICAM1, TIMP2, TKT, TLR2, TLR4, TMEM127, TMEM170B, TMEM176A, TMEM176B, TMEM52B, TMEM63A, TNF, TNFAIP2, TNFRSF1B, TNRC18, TNS3, TOB2, TOM1, TP53INP2, TPT1, TRABD, TREM1, TREM2, TRPM2, TSC2, TSC22D4, TSPAN14, TSPAN33, TTL, TTLL4, TTYH3, TXN, UAP1L1, UBA7, UBE2E1, UBR4, UPP1, USF2, USP36, UTRN, VASH1, VCAN, VDR, VEGFA, VPS9D1, WASF2, WDFY1, WNK1, WWC3, YBX1, YBX3, YLPM1, ZBTB7A, ZCCHC2, ZDHHC14, ZEB2, ZFAND3, ZFHX3, ZFP36L1, ZFP36L2, ZFYVE16, ZMAT1, ZNF331, ZNFX1, ZYX

Column: Table_3.xlsx-CD14_CD1c_DEGs_vs_cDC2-Unnamed_1
Genes (524): A2M, AAK1, ABCA1, ABCC3, ABL2, ABR, ACE, ACSL1, ACSM3, ACTN1, ADA2, ADAM17, ADAMTSL4, ADGRE2, ADGRE5, ALDH1A1, AMPD2, AMPD3, ANKRD11, ANXA11, AP2A1, AP3D1, APLP2, APOBEC3A, ARAP2, ARHGAP17, ARHGAP26, ARHGAP4, ARHGEF10L, ARHGEF11, ARID1A, ARRDC4, ASAH1, ASH1L, ASTL, ATF3, ATP11A, ATP13A3, ATP6V0A1, ATXN2L, BAZ2B, BCL3, BLVRA, BRD4, BRI3, BST1, BTBD19, BTBD2, BTG1, C1QA, C1orf54, C5AR1, CALR, CAPNS1, CCL17, CCL19, CCL2, CCL24, CCL3, CCL4, CD14, CD163, CD1B, CD274, CD276, CD300E, CD44, CD63, CD81, CD84, CDA, CDCP1, CEBPB, CGAS, CHCHD10, CHD4, CHST2, CIITA, CKAP4, CLEC12A, CLEC4D, CLEC4E, CLEC5A, CLEC6A, CLIP4, CMIP, CMKLR1, CORO1B, CORO2A, CORO7, CPD, CPEB4, CPM, CPSF1, CPT1A, CR1, CREBBP, CREG1, CSF1R, CSF2RB, CSF3R, CSTA, CTDSP1, CTSB, CTSD, CTSL, CTSS, CXCL2, CXCL3, CXCL9, CYBB, CYP1B1, DCAF7, DENND1A, DENND5A, DGKZ, DIP2B, DKK2, DMXL2, DNAH1, DNM2, DNMT1, DOK3, DOP1B, DRAM1, DRC9, DUSP6, EFHD2, EHD1, EIF4G1, EIF4G3, EIF5A, ELL2, EMILIN2, EML3, EML4, ENG, ENPP2, EPAS1, EPB41L3, EXT1, F13A1, FAM168A, FAM222B, FAM53B, FBP1, FCAR, FCGR2A, FCHSD2, FCN1, FKBP8, FLNA, FMNL1, FMNL3, FNDC3B, FOLR2, FOSB, FPR2, FTL, FYB1, FZR1, G0S2, GAA, GABARAPL1, GAK, GASK1B, GBP5, GCH1, GCLM, GGA1, GGA3, GGT5, GIMAP4, GIMAP7, GIMAP8, GLMP, GM2A, GNAI2, GNB2, GNS, GOLGB1, GPNMB, GPR84, GPSM3, GPX4, GRINA, GRK2, GRK3, H6PD, HBEGF, HCFC1, HCST, HEG1, HEMK1, HES1, HK3, HLA-B, HMOX1, HSD11B1, HUWE1, IER3, IFFO1, IGF2R, IKBKE, IL17RA, IL18BP, IL1RN, IL21R, IL4R, IL6, IL6R, IL6ST, ILRUN, IMPDH1, INHBA, INPPL1, IQCN, IQSEC1, IRAK2, IRAK3, ITGAL, ITGAM, ITGAX, ITGB2, ITPR1, ITPR2, ITPRIP, ITPRIPL2, JUN, JUNB, JUND, JUP, KCNJ2, KCNMA1, KCTD12, KDM6B, KLF13, KLF2, KMT2D, KSR1, LAIR1, LAMP1, LCP2, LDB1, LDLR, LENG8, LGALS3, LILRB1, LILRB2, LILRB3, LITAF, LPCAT1, LPIN2, LPP, LRP1, LRRK2, LTA, LY6E, LYN, LYST, MAF, MAFB, MAFG, MANBA, MAP3K11, MARCO, MARK3, MASTL, ME1, METRNL, MFN2, MGAT1, MGLL, MIDN, MITF, MKNK1, MLKL, MLLT6, MMP19, MMP9, MNDA, MOB3B, MPEG1, MRAS, MRC1, MREG, MT-ND1, MT-ND6, MT2A, MXD1, MYO9B, NABP1, NCF4, NCR3LG1, NFAM1, NFATC1, NFATC2IP, NFE2L1, NFIL3, NFKB2, NLRP1, NOTCH1, NPC1, NPC2, NPL, NPTN, NRG1, NRP1, NUCB1, NUFIP2, OLFM1, OLR1, OPTN, OSBPL6, OSM, OTOF, P2RX7, P2RY13, PABPC4, PACS1, PAG1, PARP12, PCSK7, PDPK1, PDPR, PDXK, PEAK3, PER1, PFKFB3, PGAP6, PGD, PI4K2A, PIEZO1, PILRA, PIM1, PIP5K1C, PITPNA, PKD2, PLA2G7, PLAAT4, PLBD2, PLD1, PLD3, PLEC, PLEKHG2, PLEKHO1, PLEKHO2, PLXDC2, PLXNB2, PLXND1, PML, PNPLA6, PNRC1, POLR2A, POLRMT, PPP1R12C, PPP1R18, PRDM1, PREX1, PRKACA, PRKCB, PRRC2A, PSAP, PTAFR, PTK2B, PTPN1, PTPN12, PTPRF, PTPRJ, QSOX1, RAB13, RAB20, RAB5B, RAB7B, RABL6, RAPGEF2, RASA1, RASGRP1, RBM47, RBMS1, RCC2, REL, RHBDF2, RHOB, RHOT2, RNF175, RNF213, RPL28, RRAGD, RSBN1L, RUFY4, RXRA, S100A12, S100A8, S100A9, S100P, S1PR2, SASH1, SCARB2, SEMA4D, SERPINA1, SERPING1, SH3BP2, SH3PXD2A, SH3PXD2B, SIDT2, SIPA1L2, SIRPA, SIRPB1, SKIC2, SLC11A1, SLC15A3, SLC1A3, SLC20A1, SLC28A3, SLC2A3, SLC2A6, SLC2A9, SLC30A1, SLC38A6, SLC40A1, SLC43A2, SLC44A1, SLC7A7, SLCO2B1, SMAP2, SMARCA4, SNX27, SOCS2, SOCS3, SOD2, SORL1, SOWAHC, SPATA13, SPEN, SPN, SPP1, SPRED1, SRRM2, ST3GAL1, ST3GAL5, STAB1, STAC, STAT5A, STEAP4, STK40, STRIP2, SULF2, TAGAP, TAPBP, TBC1D2B, TCF7L2, TCOF1, TDRD6, TENT4B, TFEC, TFRC, TGOLN2, THBS1, TICAM1, TIMP2, TKT, TLR2, TLR4, TMEM127, TMEM170B, TMEM176A, TMEM176B, TMEM52B, TMEM63A, TNF, TNFAIP2, TNFRSF1B, TNRC18, TNS3, TOB2, TOM1, TP53INP2, TPT1, TRABD, TREM1, TREM2, TRPM2, TSC2, TSC22D4, TSPAN14, TSPAN33, TTL, TTLL4, TTYH3, TXN, UAP1L1, UBA7, UBE2E1, UBR4, UPP1, USF2, USP36, UTRN, VASH1, VCAN, VDR, VEGFA, VPS9D1, WASF2, WDFY1, WNK1, WWC3, YBX1, YBX3, YLPM1, ZBTB7A, ZCCHC2, ZDHHC14, ZEB2, ZFAND3, ZFHX3, ZFP36L1, ZFP36L2, ZFYVE16, ZMAT1, ZNF331, ZNFX1, ZYX

Column: Table_3.xlsx-cDC2_DEGs_vs_CD14_CD1c-Supplementary_Table_3_List_of_differentially_expressed_genes_in_the_present_study_Genes_upregulated_in_cDC2s_ralative_to_CD14_CD1c_cells
Genes (392): ACAT1, ACAT2, ACO2, ACP3, ACTG1, ACTL6A, ACTR10, ACTR3, ACTR6, ADAM28, ADPRM, AK6, ALG8, ALOX5AP, ANAPC13, ANXA1, ANXA2, AP1S2, API5, ARF6, ARHGAP15, ARHGAP5, ARHGDIB, ARPC3, ASF1A, ASNSD1, ATG3, ATG5, ATP5F1A, ATP5F1C, ATP5PB, ATXN10, B3GALNT1, BCAS2, BLOC1S2, BORA, BTF3, BTLA, BUB3, C12orf75, C1GALT1, C1orf162, C6orf62, CALM2, CAP1, CAPN2, CAPZA1, CAPZA2, CASP1, CAT, CCNB2, CCNDBP1, CCNG1, CCSER1, CCT2, CCT4, CCT5, CCT6A, CCT8, CD1C, CD300A, CD5, CD53, CD55, CD58, CD59, CD83, CD99, CDC123, CDC14A, CDC42, CDC42SE2, CHCHD3, CLDND1, CLIC2, CLNS1A, CNBP, CNOT7, CNOT8, COMMD10, COMMD8, COPB1, COPS3, COPS4, COPS5, COQ5, CPPED1, CPVL, CRIP3, CRLF3, CRYZ, CST7, CTPS1, CTSV, CX3CR1, CXCR4, CYRIB, CYTIP, DARS1, DCAF13, DCK, DCPH1, DCPS, DCUN1D5, DDX39A, DDX5, DECR1, DEGS1, DENR, DEPTOR, DHRS9, DIPK1A, DLD, DNTTIP2, DPM1, DPYSL2, DUSP11, DYNC1LI1, ECHDC1, ECI2, EED, EIF2S1, EIF3E, EIF3I, EIF3L, EIF3M, EIF4E, EIF4E2, EPS8, ESD, EZR, FAM117B, FARSB, FASTKD2, FBXO7, FDFT1, FILIP1L, FKBP3, FLT3, FOXN2, GABARAPL2, GDI2, GHITM, GLO1, GMNN, GMPS, GNAI1, GNAI3, GNG11, GNG2, GNL2, GOLT1B, GPN1, GPR171, GPR183, GPR65, GTF2A2, GTF2B, GTSF1, H2AZ1, H3-3B, HAT1, HINT1, HMGN4, HNRNPC, HNRNPF, HNRNPH1, HNRNPH2, HPGD, HPGDS, HPRT1, HYCC1, IARS1, IDH2, IDH3A, IDI1, IFITM1, IFITM2, IFNGR1, IFT57, IL18R1, IL1R2, ILF2, INSIG1, IRAG2, ITGA4, ITGB1BP1, JAML, JKAMP, KLHL28, KYNU, LDHA, LDHB, LEO1, LGALS1, LGMN, LLPH, LPAR6, LRRC8C, LTB, LTV1, LY86, MAP3K8, MAPRE2, MCTS1, MCUB, MDH1, MED30, MMADHC, MOB1A, MPC2, MPZL3, MRFAP1, MRPL1, MRPL13, MRPL15, MRPL3, MRPL42, MRPL47, MRPL48, MRPS22, MRPS6, MRPS9, MSR1, MTCH2, MYL12A, MYL12B, NAE1, NDRG2, NDUFB5, NIPSNAP3A, NIT2, NMD3, NMI, NOAZFP, NOPCHAP1, NPRL2, NUDT5, NUP93, OAT, ORC4, OTULINL, P2RY14, PAIP2, PDCL3, PDLIM1, PFDN4, PIP4K2A, PKIB, PLBD1, PLRG1, PMM1, PNP, PNPT1, PON2, PPA2, PPP1CA, PPP1CB, PPP1R14A, PPP2CA, PPP2R3C, PRCP, PRKRA, PRMT1, PSMA1, PSMA4, PSMC6, PSMD14, PSMG1, PTGES3, PTPN22, PWP1, PYURF, RAB11A, RAB29, RAD51C, RAN, RAP1B, RAP1GDS1, RB1, RBBP4, RBBP7, RBM3, RECQL, RGS1, RGS18, RHOC, RINT1, RIOK1, RIOK2, RIPOR2, RNF138, RPL7, RSL24D1, RSU1, S100A10, S100A4, S100B, SARAF, SARS1, SC5D, SCP2, SELL, SEPTIN7, SFT2D1, SIRAL1, SKIC8, SLC35A5, SLC35F2, SLC38A1, SLC38A2, SLC41A2, SLC66A3, SMS, SNRNP40, SNRPA1, SNRPE, SNX2, SNX3, SRP9, SRSF1, SRSF3, SRSF6, SRSF7, SSB, SSBP1, SSR1, ST8SIA4, STK17B, STK38L, STMN1, STXBP3, SUB1, SUCLA2, SUMO1, TAF9, TAGLN2, TATDN3, TCP1, TCTN3, TFB2M, THEM4, TIGAR, TLR10, TMEM116, TMEM14C, TMEM156, TMEM230, TMEM243, TMEM50A, TMEM50B, TMX1, TNFAIP8, TOB1, TPD52, TPGS2, TPMT, TPPP3, TRMT6, TSC22D3, TSEN15, TSEN34, TSG101, TSLIG1, TSN, TUBA1A, TXNDC9, UBE2L3, UBE2N, UBLCP1, UFC1, USP18, UTP18, UTP6, VAPA, VBP1, VDAC3, VPS35, VRK1, VRK2, WDR41, WDR75, WDR77, XRCC6, YWHAE, YWHAQ, ZFAND6, ZNF146, ZNF770, ZPR1, ZUP1, ZWINT

Column: Table_3.xlsx-cDC2_DEGs_vs_CD14_CD1c-Unnamed_1
Genes (391): ACAT1, ACAT2, ACO2, ACP3, ACTG1, ACTL6A, ACTR10, ACTR3, ACTR6, ADAM28, ADPRM, AK6, ALG8, ALOX5AP, ANAPC13, ANXA1, ANXA2, AP1S2, API5, ARF6, ARHGAP15, ARHGAP5, ARHGDIB, ARPC3, ASF1A, ASNSD1, ATG3, ATG5, ATP5F1A, ATP5F1C, ATP5PB, ATXN10, B3GALNT1, BCAS2, BLOC1S2, BORA, BTF3, BTLA, BUB3, C12orf75, C1GALT1, C1orf162, C6orf62, CALM2, CAP1, CAPN2, CAPZA1, CAPZA2, CASP1, CAT, CCNB2, CCNDBP1, CCNG1, CCSER1, CCT2, CCT4, CCT5, CCT6A, CCT8, CD1C, CD300A, CD5, CD53, CD55, CD58, CD59, CD83, CD99, CDC123, CDC14A, CDC42, CDC42SE2, CHCHD3, CLDND1, CLIC2, CLNS1A, CNBP, CNOT7, CNOT8, COMMD10, COMMD8, COPB1, COPS3, COPS4, COPS5, COQ5, CPPED1, CPVL, CRIP3, CRLF3, CRYZ, CST7, CTPS1, CTSV, CX3CR1, CXCR4, CYRIB, CYTIP, DARS1, DCAF13, DCK, DCPH1, DCPS, DCUN1D5, DDX39A, DDX5, DECR1, DEGS1, DENR, DEPTOR, DHRS9, DIPK1A, DLD, DNTTIP2, DPM1, DPYSL2, DUSP11, DYNC1LI1, ECHDC1, ECI2, EED, EIF2S1, EIF3E, EIF3I, EIF3L, EIF3M, EIF4E, EIF4E2, EPS8, ESD, EZR, FAM117B, FARSB, FASTKD2, FBXO7, FDFT1, FILIP1L, FKBP3, FLT3, FOXN2, GABARAPL2, GDI2, GHITM, GLO1, GMNN, GMPS, GNAI1, GNAI3, GNG11, GNG2, GNL2, GOLT1B, GPN1, GPR171, GPR183, GPR65, GTF2A2, GTF2B, GTSF1, H2AZ1, H3-3B, HAT1, HINT1, HMGN4, HNRNPC, HNRNPF, HNRNPH1, HNRNPH2, HPGD, HPGDS, HPRT1, HYCC1, IARS1, IDH2, IDH3A, IDI1, IFITM1, IFITM2, IFNGR1, IFT57, IL18R1, IL1R2, ILF2, INSIG1, IRAG2, ITGA4, ITGB1BP1, JAML, JKAMP, KLHL28, KYNU, LDHA, LDHB, LEO1, LGALS1, LGMN, LLPH, LPAR6, LRRC8C, LTB, LTV1, LY86, MAP3K8, MAPRE2, MCTS1, MCUB, MDH1, MED30, MMADHC, MOB1A, MPC2, MPZL3, MRFAP1, MRPL1, MRPL13, MRPL15, MRPL3, MRPL42, MRPL47, MRPL48, MRPS22, MRPS6, MRPS9, MSR1, MT-CYB, MTCH2, MYL12A, MYL12B, NAE1, NDRG2, NDUFB5, NIPSNAP3A, NIT2, NMD3, NMI, NOAZFP, NOPCHAP1, NPRL2, NUDT5, NUP93, OAT, ORC4, OTULINL, P2RY14, PAIP2, PDCL3, PDLIM1, PFDN4, PIP4K2A, PKIB, PLBD1, PLRG1, PMM1, PNP, PNPT1, PON2, PPA2, PPP1CA, PPP1CB, PPP1R14A, PPP2CA, PPP2R3C, PRCP, PRKRA, PRMT1, PSMA1, PSMA4, PSMC6, PSMD14, PSMG1, PTGES3, PTPN22, PWP1, PYURF, RAB11A, RAB29, RAD51C, RAN, RAP1B, RAP1GDS1, RB1, RBBP4, RBBP7, RBM3, RECQL, RGS1, RGS18, RHOC, RINT1, RIOK1, RIOK2, RIPOR2, RNF138, RPL7, RSL24D1, RSU1, S100A10, S100A4, S100B, SARAF, SC5D, SCP2, SELL, SFT2D1, SIRAL1, SKIC8, SLC35A5, SLC35F2, SLC38A1, SLC38A2, SLC41A2, SLC66A3, SMS, SNRNP40, SNRPA1, SNRPE, SNX2, SNX3, SRP9, SRSF1, SRSF3, SRSF6, SRSF7, SSB, SSBP1, SSR1, ST8SIA4, STK17B, STK38L, STMN1, STXBP3, SUB1, SUCLA2, SUMO1, TAF9, TAGLN2, TATDN3, TCP1, TCTN3, TFB2M, THEM4, TIGAR, TLR10, TMEM116, TMEM14C, TMEM156, TMEM230, TMEM243, TMEM50A, TMEM50B, TMX1, TNFAIP8, TOB1, TPD52, TPGS2, TPMT, TPPP3, TRMT6, TSC22D3, TSEN15, TSEN34, TSG101, TSLIG1, TSN, TUBA1A, TXNDC9, UBE2L3, UBE2N, UBLCP1, UFC1, USP18, UTP18, UTP6, VAPA, VBP1, VDAC3, VPS35, VRK1, VRK2, WDR41, WDR75, WDR77, XRCC6, YWHAE, YWHAQ, ZFAND6, ZNF146, ZNF770, ZPR1, ZUP1, ZWINT

Column: Table_3.xlsx-CD14_CD1c_DEGs_vs_monocyte-Supplementary_Table_3_List_of_differentially_expressed_genes_in_the_present_study_Genes_upregulated_in_CD14_CD1c_cells_ralative_to_monocytes
Genes (477): ABCA6, ABI3, ACP1, ACTB, ADAM19, ADK, ADPRS, AHCY, AKIP1, AKR1A1, ALKBH3, ALOX5AP, ANKRD22, ANLN, APEX1, APIP, APOL3, ARHGAP15, ARHGAP22, ARHGDIB, ARL1, ARPC2, ASF1A, ATOX1, ATP1B1, ATP5F1A, ATP5F1B, ATP5F1C, ATP5MC3, ATP5PB, ATP5PF, ATP5PO, ATP6V1B2, AXL, B2M, BANF1, BCAT1, BCCIP, BCL2L14, BECN1, BET1, BIRC3, BIRC5, BRMS1, BTF3, BTF3L4, BTN2A2, C14orf119, C1GALT1C1, C1QA, C1QB, C1QBP, C1QC, C1orf54, C3orf38, CA2, CACYBP, CALHM6, CALM2, CAP1, CAPZB, CASP3, CCL17, CCL19, CCL22, CCL3, CCL3L3, CCL4, CCL4L2, CCNG2, CCR7, CCSER1, CCT5, CCT7, CCT8, CD1A, CD1B, CD1C, CD1E, CD200R1, CD226, CD274, CD276, CD40, CD48, CD52, CD69, CD72, CD74, CD80, CDC20, CDK1, CDK6, CDKN3, CENPW, CEP63, CETN3, CFL1, CHLSN, CIAO2A, CISD1, CKAP5, CKS1B, CKS2, CLEC10A, CLEC6A, CLIC2, CLSPN, COA4, COPS2, COPS6, COX14, COX4I1, COX5A, COX5B, COX6A1, COX6C, COX7A2, COX7B, COXFA4, CPM, CREBL2, CSE1L, CST3, CST7, CTSC, CTSH, CXCL10, CXCL11, CXCL9, DAD1, DBI, DCTD, DECR1, DERA, DIPK1A, DLGAP5, DNAJC9, DRC9, DRG1, DUSP4, EAF2, EBI3, EED, EEF1A1, EIF3G, EIF3H, EIF3K, EIF3M, EIF4EBP1, ELMO1, ENPP2, ETFA, EYA3, FABP5, FAM162A, FCGR2B, FDPS, FKBP5, FPR3, FTH1, FTL, GABARAP, GALK1, GALM, GATB, GBP1, GBP5, GDI2, GGTA1, GHITM, GLA, GLRX3, GNG11, GPR183, GPX4, GSN, GSTP1, GTF2H1, GTF2H5, GTF3C6, GUCY1B1, H2AZ1, H4C3, HADHA, HAUS1, HIGD2A, HINT2, HLA-DMA, HLA-DMB, HLA-DOA, HLA-DPA1, HLA-DPB1, HLA-DQA1, HLA-DQB1, HLA-DRA, HLA-DRB1, HLA-DRB5, HMGN2, HMGN3, HMMR, HSD11B1, HSD17B10, HSPA8, HSPB1, IDH2, IDH3B, IDO1, IFI27, IFI6, IFIT3, IFITM1, IFITM3, IFNGR1, IL18BP, IL1RN, IL22RA2, IL4I1, IL7R, ILF2, IRF4, ITGA4, ITGB1BP1, KARS1, KCNJ2, KIAA0586, KIF11, KIF20B, KIF23, KIF2A, KNTC1, KPNA2, LAMP3, LAMP5, LAMTOR2, LAP3, LARS1, LCP1, LDHB, LGALS2, LGALS3BP, LIMA1, LRR1, LTA, LY96, LYPLAL1, M6PR, MAD2L1, MAF, MANF, MAP3K13, MARS1, MCOLN2, MCUR1, MDH1, MDH2, MEA1, METTL23, MGLL, MIS12, MKI67, MMADHC, MMD, MMP12, MPV17, MRAS, MRPL14, MRPL17, MRPL18, MRPL3, MRPL37, MRPL39, MRPL40, MRPL50, MRPS15, MRPS16, MRPS18B, MRPS23, MRPS7, MT2A, MTHFD1, MTRES1, MYL12A, NAGK, NAV1, NBDY, NCBP2AS2, NDUFA10, NDUFA12, NDUFA6, NDUFB4, NDUFB6, NDUFS2, NDUFS8, NDUFV1, NET1, NFATC2, NIT2, NME1, NOPCHAP1, NSUN6, NUB1, NUDCD1, NUP160, OST4, P2RY14, P2RY6, PAK1, PARK7, PARM1, PARP1, PARP15, PCLAF, PCNA, PDCD5, PDCL3, PDIA3, PDIA6, PDZD11, PEBP1, PEF1, PFDN2, PFN1, PGM2, PHB1, PHPT1, PKIB, PLA1A, PLAAT4, PLD4, PLEK, PLGRKT, POLR3K, POMP, PPA1, PPIA, PPIB, PPIH, PRDX1, PRDX2, PRDX3, PRELID1, PSMA5, PSMB2, PSMB3, PSMB8, PSMB9, PSMC2, PSMC3, PSMD10, PSMD14, PSME2, PTGER4, PTPN1, QRSL1, RAB1A, RAB30, RAB7A, RAD51AP1, RAN, RANBP1, RAP2A, RASGRF1, RER1, RFC4, RFX5, RGL1, RGS1, RGS10, RNF181, RPL12, RPL18A, RPL3, RPL32, RPL4, RPL7, RPL8, RPLP0, RPS15, RPS19, RPS2, RPS27, RPS29, RPS3, RPS3A, RRM2, RSU1, RTCB, RTN1, RWDD2B, S100B, SDF2L1, SDHB, SDHD, SEPTIN11, SERF2, SET, SF3B6, SFT2D2, SGK1, SINHCAF, SIRAL2, SLAMF7, SLAMF8, SLC25A6, SLC35A4, SLC38A1, SLC7A11, SLCO5A1, SMCO4, SNRPD2, SNRPD3, SNRPG, SNX8, SOD1, SPATS2, SPCS1, SPG21, SRI, ST6GAL1, STAMBPL1, STAP1, STAT1, STMN1, STOM, SUMO1, SUPT16H, SYNGR2, TASL, TBCB, TBCC, THYN1, TIGAR, TIMMDC1, TK1, TLR10, TMEM147, TMEM230, TMSB10, TMSB4X, TNF, TOP2A, TPI1, TPMT, TPRKB, TRABD2A, TRAF1, TRAF3IP3, TRIM27, TRMT10C, TSFM, TSPAN33, TUBA1B, TUBB, TUFM, TVP23A, TXN, UBB, UBE2C, UBE2E2, UBE2L3, UBE2L6, UBL7, UQCRFS1, USP53, VAMP5, VAMP8, VBP1, VCAM1, VDAC1, VDAC3, VPS41, YIF1B, ZDHHC12, ZFP36L1, ZWILCH, ZWINT

Column: Table_3.xlsx-CD14_CD1c_DEGs_vs_monocyte-Unnamed_1
Genes (482): ABCA6, ABI3, ACP1, ACTB, ADAM19, ADK, ADPRS, AHCY, AKIP1, AKR1A1, ALKBH3, ALOX5AP, ANKRD22, ANLN, APEX1, APIP, APOL3, ARHGAP15, ARHGAP22, ARHGDIB, ARL1, ARPC2, ASF1A, ATOX1, ATP1B1, ATP5F1A, ATP5F1B, ATP5F1C, ATP5MC3, ATP5PB, ATP5PF, ATP5PO, ATP6V1B2, AXL, B2M, BANF1, BCAT1, BCCIP, BCL2L14, BECN1, BET1, BIRC3, BIRC5, BRMS1, BTF3, BTF3L4, BTN2A2, C14orf119, C1GALT1C1, C1QA, C1QB, C1QBP, C1QC, C1orf54, C3orf38, CA2, CACYBP, CALHM6, CALM2, CAP1, CAPZB, CASP3, CCL17, CCL19, CCL22, CCL3, CCL3L1, CCL4, CCL4L2, CCNG2, CCR7, CCSER1, CCT5, CCT7, CCT8, CD1A, CD1B, CD1C, CD1E, CD200R1, CD226, CD274, CD276, CD40, CD48, CD52, CD69, CD72, CD74, CD80, CDC20, CDK1, CDK6, CDKN3, CENPW, CEP63, CETN3, CFL1, CHLSN, CIAO2A, CISD1, CKAP5, CKS1B, CKS2, CLEC10A, CLEC6A, CLIC2, CLSPN, COA4, COPS2, COPS6, COX14, COX4I1, COX5A, COX5B, COX6A1, COX6C, COX7A2, COX7B, COXFA4, CPM, CREBL2, CSE1L, CST3, CST7, CTSC, CTSH, CXCL10, CXCL11, CXCL9, DAD1, DBI, DCTD, DECR1, DERA, DIPK1A, DLGAP5, DNAJC9, DRC9, DRG1, DUSP4, EAF2, EBI3, EED, EEF1A1, EIF3G, EIF3H, EIF3K, EIF3M, EIF4EBP1, ELMO1, ENPP2, ETFA, EYA3, FABP5, FAM162A, FCGR2B, FDPS, FKBP5, FPR3, FTH1, FTL, GABARAP, GALK1, GALM, GATB, GBP1, GBP5, GDI2, GGTA1, GHITM, GLA, GLRX3, GNG11, GPR183, GPX4, GSN, GSTP1, GTF2H1, GTF2H5, GTF3C6, GUCY1B1, H2AZ1, H4C3, HADHA, HAUS1, HIGD2A, HINT2, HLA-DMA, HLA-DMB, HLA-DOA, HLA-DPA1, HLA-DPB1, HLA-DQA1, HLA-DQB1, HLA-DRA, HLA-DRB1, HLA-DRB5, HMGN2, HMGN3, HMMR, HSD11B1, HSD17B10, HSPA8, HSPB1, IDH2, IDH3B, IDO1, IFI27, IFI6, IFIT3, IFITM1, IFITM3, IFNGR1, IL18BP, IL1RN, IL22RA2, IL4I1, IL7R, ILF2, IRF4, ITGA4, ITGB1BP1, KARS1, KCNJ2, KIAA0586, KIF11, KIF20B, KIF23, KIF2A, KNTC1, KPNA2, LAMP3, LAMP5, LAMTOR2, LAP3, LARS1, LCP1, LDHB, LGALS2, LGALS3BP, LIMA1, LRR1, LTA, LY96, LYPLAL1, M6PR, MAD2L1, MAF, MANF, MAP3K13, MCOLN2, MCUR1, MDH1, MDH2, MEA1, METTL23, MGLL, MIS12, MKI67, MMADHC, MMD, MMP12, MPV17, MRAS, MRPL14, MRPL17, MRPL18, MRPL3, MRPL37, MRPL39, MRPL40, MRPL50, MRPS15, MRPS16, MRPS18B, MRPS23, MRPS7, MT-CO1, MT-CO2, MT-CO3, MT-CYB, MT-ND4, MT-ND4L, MT-ND5, MT2A, MTHFD1, MTRES1, MYL12A, NAGK, NAV1, NBDY, NCBP2AS2, NDUFA10, NDUFA12, NDUFA6, NDUFB4, NDUFB6, NDUFS2, NDUFS8, NDUFV1, NET1, NFATC2, NIT2, NME1, NOPCHAP1, NSUN6, NUB1, NUDCD1, NUP160, OST4, P2RY14, P2RY6, PAK1, PARK7, PARM1, PARP1, PARP15, PCLAF, PCNA, PDCD5, PDCL3, PDIA3, PDIA6, PDZD11, PEBP1, PEF1, PFDN2, PFN1, PGM2, PHB1, PHPT1, PKIB, PLA1A, PLAAT4, PLD4, PLEK, PLGRKT, POLR3K, POMP, PPA1, PPIA, PPIB, PPIH, PRDX1, PRDX2, PRDX3, PRELID1, PSMA5, PSMB2, PSMB3, PSMB8, PSMB9, PSMC2, PSMC3, PSMD10, PSMD14, PSME2, PTGER4, PTPN1, QRSL1, RAB1A, RAB30, RAB7A, RAD51AP1, RAN, RANBP1, RAP2A, RASGRF1, RER1, RFC4, RFX5, RGL1, RGS1, RGS10, RNF181, RPL12, RPL18A, RPL3, RPL32, RPL4, RPL7, RPL8, RPLP0, RPS15, RPS19, RPS2, RPS27, RPS29, RPS3, RPS3A, RRM2, RSU1, RTCB, RTN1, RWDD2B, S100B, SDF2L1, SDHB, SDHD, SERF2, SET, SF3B6, SFT2D2, SGK1, SINHCAF, SIRAL2, SLAMF7, SLAMF8, SLC25A6, SLC35A4, SLC38A1, SLC7A11, SLCO5A1, SMCO4, SNRPD2, SNRPD3, SNRPG, SNX8, SOD1, SPATS2, SPCS1, SPG21, SRI, ST6GAL1, STAMBPL1, STAP1, STAT1, STMN1, STOM, SUMO1, SUPT16H, SYNGR2, TASL, TBCB, TBCC, THYN1, TIGAR, TIMMDC1, TK1, TLR10, TMEM147, TMEM230, TMSB10, TMSB4X, TNF, TOP2A, TPI1, TPMT, TPRKB, TRABD2A, TRAF1, TRAF3IP3, TRIM27, TRMT10C, TSFM, TSPAN33, TUBA1B, TUBB, TUFM, TVP23A, TXN, UBB, UBE2C, UBE2E2, UBE2L3, UBE2L6, UBL7, UQCRFS1, USP53, VAMP5, VAMP8, VBP1, VCAM1, VDAC1, VDAC3, VPS41, YIF1B, ZDHHC12, ZFP36L1, ZWILCH, ZWINT

Column: Table_3.xlsx-monocyte_DEGs_vs_CD14_CD1c-Supplementary_Table_3_List_of_differentially_expressed_genes_in_the_present_study_Genes_upregulated_in_monocytes_ralative_to_CD14_CD1c_cells
Genes (226): ABHD5, ACAP2, ACSL3, ADAM10, ADAM8, AHNAK, ANKRD11, ANKRD12, ANKRD13D, ANP32B, ANPEP, APLP2, APOBEC3A, ARHGAP26, ARL4A, ASAH1, ATP13A3, ATP2B1, BAZ2B, BDP1, BOD1L1, BRAF, BRWD1, BTG1, C1GALT1, C5AR1, CACNB4, CC2D2A, CCDC66, CCDC88B, CD300E, CD36, CD44, CD55, CD93, CEACAM8, CHD1, CHMP4B, CKAP4, CLEC12A, CLIP1, CLU, CPEB2, CR1, CSF3R, CSGALNACT2, CSNK1D, CTDSP1, CTNNB1, CTSD, CYBB, CYP1B1, CYP27A1, CYP3A5, DCAF16, DDX60L, DGKD, DMXL2, DNTTIP2, DUSP6, E2F3, ECE1, EGR1, EHD1, EIF4E3, ELL2, EMP1, EMP3, EVI5, EZR, F5, FAM107B, FAM124A, FAM133B, FCAR, FFAR2, FGR, FLNB, FMO5, FOSB, FOSL2, FOXO3, FURIN, FUS, GK5, GNA15, GNL1, GOLM1, GPCPD1, GSR, HBEGF, HEBP2, HNRNPA0, HP, IDS, IFRD1, IRAK3, IRS2, ITGA5, IVNS1ABP, JMJD1C, JUND, KBTBD11, KDM4B, KIF13A, KIF1B, KIF21B, KMT2C, LDLR, LFNG, LILRA2, LILRA5, LILRA6, LILRB2, LPCAT1, LPGAT1, LRG1, LRRFIP1, LRRK2, MAFB, MAP4K4, MAPKAPK2, MCEMP1, MCL1, MEGF9, MIDN, MNT, MTMR11, MTMR3, MXD1, MYADM, MYB, MYO1G, NACC2, NBEAL2, NDRG1, NDST1, NHSL2, NIBAN2, NLRP12, NOTCH2NLA, OXSR1, PADI4, PDE4A, PEDS1, PELI2, PFKFB3, PHLDA1, PLBD1, PLCXD1, PLEC, PLK2, PMP22, PNPLA8, PPP2R5A, PPP3R1, PRAM1, PRNP, PRPF38B, PRRC2C, PTBP3, RAB11FIP2, RAB27A, RARA, RASA2, RBM25, RBMS1, RETN, RINT1, RIOK3, RIPOR2, RNF24, RRP12, RXRA, S100A12, S100A8, S100A9, SELL, SEMA6B, SERINC3, SERPINB10, SIGLEC15, SIPA1L1, SLC11A1, SLC16A6, SLC24A4, SLC25A37, SLC2A3, SLC43A2, SLC44A1, SLCO4C1, SLK, SMAD3, SMCHD1, SNRK, SREK1, SSH2, STAB1, STEAP4, STK10, STK38, STXBP2, SYAP1, TAMALIN, TCF7L2, TESC, TGFB1, THBS1, TKT, TLNRD1, TLR4, TMEM170B, TREM1, TSPAN2, UBE2Q2, ULK1, UPP1, USP15, USP36, USP48, VASP, VCAN, VEGFA, WDFY3, ZBTB7A, ZSWIM4

Column: Table_3.xlsx-monocyte_DEGs_vs_CD14_CD1c-Unnamed_1
Genes (225): ABHD5, ACAP2, ACSL3, ADAM10, ADAM8, AHNAK, ANKRD11, ANKRD12, ANKRD13D, ANP32B, ANPEP, APLP2, APOBEC3A, ARHGAP26, ARL4A, ASAH1, ATP13A3, ATP2B1, BAZ2B, BDP1, BOD1L1, BRAF, BRWD1, BTG1, C1GALT1, C5AR1, CACNB4, CC2D2A, CCDC66, CCDC88B, CD300E, CD36, CD44, CD55, CD93, CEACAM8, CHD1, CHMP4B, CKAP4, CLEC12A, CLIP1, CLU, CPEB2, CR1, CSF3R, CSGALNACT2, CSNK1D, CTDSP1, CTNNB1, CTSD, CYBB, CYP1B1, CYP27A1, CYP3A5, DCAF16, DDX60L, DGKD, DMXL2, DNTTIP2, DUSP6, E2F3, ECE1, EGR1, EHD1, EIF4E3, ELL2, EMP1, EMP3, EVI5, EZR, F5, FAM107B, FAM124A, FAM133B, FCAR, FFAR2, FGR, FLNB, FMO5, FOSB, FOSL2, FOXO3, FURIN, FUS, GK5, GNA15, GNL1, GOLM1, GPCPD1, GSR, HBEGF, HEBP2, HNRNPA0, HP, IDS, IFRD1, IRAK3, IRS2, ITGA5, IVNS1ABP, JMJD1C, JUND, KBTBD11, KDM4B, KIF13A, KIF1B, KIF21B, KMT2C, LDLR, LFNG, LILRA2, LILRA5, LILRA6, LILRB2, LPCAT1, LPGAT1, LRG1, LRRFIP1, LRRK2, MAFB, MAP4K4, MAPKAPK2, MCEMP1, MCL1, MEGF9, MIDN, MNT, MTMR11, MTMR3, MXD1, MYADM, MYB, MYO1G, NACC2, NBEAL2, NDRG1, NDST1, NHSL2, NIBAN2, NLRP12, OXSR1, PADI4, PDE4A, PEDS1, PELI2, PFKFB3, PHLDA1, PLBD1, PLCXD1, PLEC, PLK2, PMP22, PNPLA8, PPP2R5A, PPP3R1, PRAM1, PRNP, PRPF38B, PRRC2C, PTBP3, RAB11FIP2, RAB27A, RARA, RASA2, RBM25, RBMS1, RETN, RINT1, RIOK3, RIPOR2, RNF24, RRP12, RXRA, S100A12, S100A8, S100A9, SELL, SEMA6B, SERINC3, SERPINB10, SIGLEC15, SIPA1L1, SLC11A1, SLC16A6, SLC24A4, SLC25A37, SLC2A3, SLC43A2, SLC44A1, SLCO4C1, SLK, SMAD3, SMCHD1, SNRK, SREK1, SSH2, STAB1, STEAP4, STK10, STK38, STXBP2, SYAP1, TAMALIN, TCF7L2, TESC, TGFB1, THBS1, TKT, TLNRD1, TLR4, TMEM170B, TREM1, TSPAN2, UBE2Q2, ULK1, UPP1, USP15, USP36, USP48, VASP, VCAN, VEGFA, WDFY3, ZBTB7A, ZSWIM4
